Paper: PMC11096501
Gene lists read by software from the paper's tables and supplementary files (Rummagene). Names were converted to human gene symbols, whatever the organism studied; row order is not kept.

Column: fonc-14-1376666.nxml-Table_1-Target_Kinase
Genes (14): DSTYK, MAP2K1, MAP2K2, MAP3K5, MAP3K6, MAPK1, MAPK10, MAPK3, MAPK7, MAPK8, MAPK9, RIPK1, RIPK2, RIPK3

Column: fonc-14-1376666.nxml-Table_3-Target_Protein_Abbreviation
Genes (20): AKAP9, ALPK3, CCAR2, FAM20C, FLNC, HDAC1, HDAC7, MYLK, NCOR1, PCNA, PRKAA1, PTK2B, ROCK2, SCYL1, SKP1, STAT3, STK38L, TKFC, UBR4, WNK3

Column: Table_5.xlsx-proteinGroups1967-Unnamed_6
Genes (618): AARS1, ABCE1, ABCF1, ABRAXAS2, ACADL, ACLY, ACO2, ACOT9, ACSL4, ACSS2, ACTBL2, ACTN1, ACTN4, ACTR1A, ACTR2, ADSS2, AHCY, AHNAK, AIMP2, AKAP9, AKR1B10, AKR1B15, AKR1C2, ALB, ALDH2, ALDH3A2, ALDOA, ALPK3, ANAPC7, ANO3, ANXA1, ANXA11, ANXA3, ANXA5, ANXA6, ANXA7, AP1B1, AP1G1, AP2B1, APBB3, API5, APRT, ARCN1, ARF4, ARF5, ARF6, ARHGAP1, ARHGAP17, ARHGEF1, ARL1, ARL3, ARL6IP5, ARL8A, ARL8B, ARPC1B, ARPC2, ARPC3, ARPC4, ARPC5, ARPC5L, ASNS, ASPM, ATL3, ATP2A2, ATP5F1A, ATP5F1B, ATP5PO, ATXN10, BAZ2B, BBS5, BBS9, BCAP31, BIRC6, BOC, BORA, BZW1, BZW2, CAD, CALML5, CALR, CAND1, CANX, CAP1, CAPG, CAPN2, CAPNS1, CAPRIN1, CAPZB, CARHSP1, CAVIN1, CCAR1, CCAR2, CCT2, CCT3, CCT4, CCT5, CCT6A, CCT6B, CCT7, CCT8, CDC42, CHN2, CKAP4, CLIC1, CLIC4, CLTA, CLTB, CLTC, CNOT1, COG1, COLGALT1, COPA, COPB1, COPB2, COPG1, COPG2, COPS3, CPNE1, CSE1L, CTPS1, CUL1, CUL3, CYB5R3, DARS1, DCD, DCTN1, DDB1, DDOST, DDX1, DDX3X, DDX3Y, DDX46, DDX5, DELE1, DHRS9, DHX15, DIAPH1, DIS3, DLD, DLST, DMD, DNAJA1, DNAJA2, DNAJC7, DNM1L, DRG1, DSP, DSTN, DYNC1H1, DYNC1I2, DYNC1LI1, ECPAS, EEF1E1, EEF1G, EEF2, EFCAB5, EHBP1L1, EHD1, EHD4, EIF2B3, EIF2S1, EIF3A, EIF3B, EIF3D, EIF3E, EIF3F, EIF3H, EIF3I, EIF3K, EIF3L, EIF3M, EIF4A3, EIF4G1, EIF4G2, EIF5A, EML4, EPPK1, EPRS1, ESYT1, ETFA, FADS6, FAM20C, FAR1, FARSA, FARSB, FASN, FKBP4, FKBP5, FLAD1, FLII, FLNA, FLNB, FLNC, FRMD4A, FRYL, FSCN1, FTH1, G3BP1, G6PD, GANAB, GAPDH, GCN1, GET3, GFPT1, GLRX3, GLS, GOT2, GPD2, GPI, GPR27, GPS1, GSC, GSN, GTF2I, GYS1, H4C1, HADHA, HADHB, HDAC1, HDAC7, HDLBP, HIP1, HK1, HK2, HNRNPA0, HNRNPK, HNRNPM, HNRNPU, HPRT1, HRNR, HSD17B10, HSP90AA1, HSP90AB1, HSP90B1, HSPA1L, HSPA4, HSPA5, HSPA8, HSPA9, HSPBP1, HSPD1, HSPH1, HUWE1, IARS1, IBTK, IDH2, IDH3A, IMPDH2, IPO5, IPO7, IPO9, IQGAP1, IQGAP2, ITGA3, IVNS1ABP, JUP, KARS1, KIF5B, KPNB1, KRT1, KRT10, KRT14, KRT17, KRT2, KRT5, KRT6A, KRT6C, KRT77, KRT78, KRT8, KRT80, KRT9, LAP3, LARS1, LDHA, LGALS1, LGALS7, LMAN2, LMNA, LNPEP, LONP1, LRP1, LRRC59, MAP2K1, MAPK12, MAT2A, MCM2, MCM3, MCM4, MCM5, MCM6, MCM7, MDH2, MIF, MMS19, MSN, MTA2, MTAP, MTDH, MTHFD1, MTHFD1L, MVP, MYBBP1A, MYH10, MYH9, MYL6, MYLK, MYO1E, MYO5A, MYOF, NACA, NAP1L4, NAPA, NARS1, NCOR1, NCOR2, NDUFB5, NEDD4, NEDD4L, NIBAN1, NIBAN2, NONO, NPM1, NQO1, NR1I2, NSUN2, NUCLEOLIN, NUDCD3, NUP155, OGT, OLA1, OSTF1, OTUB1, P2RX5, P4HB, PABPC1, PAICS, PARVA, PC, PCBP1, PCCA, PCCB, PCNA, PDCD6, PDCD6IP, PDIA3, PDIA6, PDLIM5, PDLIM7, PFKFB3, PFKL, PFN1, PGK1, PGLS, PGRMC1, PGRMC2, PHB2, PHGDH, PKM, PLEC, PLS3, PML, POLR1B, PPA1, PPFIBP1, PPIA, PPP1CB, PPP1R7, PPP2R1A, PPP4R1, PRAF2, PRDX1, PRDX4, PRDX5, PRKAA1, PRKAG1, PRKDC, PRMT1, PRMT5, PROSER2, PRPF31, PRPF8, PSAT1, PSMA4, PSMA6, PSMC1, PSMC2, PSMC3, PSMC4, PSMC5, PSMC6, PSMD1, PSMD11, PSMD12, PSMD13, PSMD2, PSMD3, PSMD5, PSMD6, PSMD7, PSMD8, PSME1, PTBP1, PTK2B, PTPN1, PTPN12, PTPRB, PURA, RAB10, RAB18, RAB7A, RACK1, RAF1, RAN, RANBP1, RARS1, RBBP8NL, RBX1, RCC2, RCN2, RDX, RNF213, ROCK2, RPL10A, RPL11, RPL12, RPL13, RPL15, RPL17, RPL18, RPL18A, RPL19, RPL22, RPL23, RPL23A, RPL24, RPL27, RPL27A, RPL28, RPL3, RPL30, RPL31, RPL34, RPL35, RPL35A, RPL38, RPL4, RPL6, RPL7, RPL7A, RPL8, RPL9, RPS10, RPS11, RPS12, RPS13, RPS14, RPS15, RPS15A, RPS16, RPS17, RPS18, RPS19, RPS2, RPS20, RPS23, RPS24, RPS25, RPS3, RPS3A, RPS4X, RPS5, RPS6, RPS7, RPS8, RPS9, RPSA, RSU1, RTCB, RTN1, RTN3, RTN4, RUVBL1, RUVBL2, RYR2, S100A10, S100A11, S100A6, S100A7, S100A8, S100A9, S100G, SAG, SAR1A, SBF1, SCCPDH, SCHIP1, SCYL1, SEC13, SEC24A, SEC31A, SEC61B, SERPINB12, SERPINB2, SERPINB3, SERPINH1, SF3A3, SF3B1, SF3B3, SFN, SFPQ, SHMT2, SIK3, SKIC8, SKP1, SLC25A5, SMC3, SMC6, SND1, SNRNP200, SNRNP70, SNRPD1, SNRPD3, SNRPF, SNU13, SNX6, SPHK2, SPSB1, SPTAN1, SPTBN1, SQOR, SRI, SRP72, SRSF3, SRXN1, STAT3, STH, STIP1, STK38, STK38L, STRN3, SUCLA2, SUCLG2, SURF4, SUV39H2, SYNCRIP, SYNE1, TAGLN2, TALDO1, TARDBP, TBC1D15, TBL1XR1, TBR1, TCP1, TES, TFDP2, THRAP3, TIMM50, TJP1, TKFC, TLN1, TMOD3, TMSB4X, TMX4, TNPO1, TNPO3, TPI1, TPP2, TPR, TRAP1, TRAPPC3, TRIM23, TRIM28, TSPAN7, TTLL12, TUBA1C, TUBAL3, TUBB, TUBB3, TUBB6, TUFM, TXN, TXNDC5, UAP1, UBA1, UBE2N, UBE3C, UBE4A, UBR4, UGDH, UGGT1, UMPS, UNC119B, UPF1, USO1, USP5, VAC14, VAT1, VCL, VCP, VDAC1, VIM, VPS35, VPS53, WDR1, WNK3, XPO1, XPO7, YBX1, YWHAB, YWHAE, YWHAG, YWHAH, YWHAQ, YWHAZ, ZNF117, ZNF528, ZNRF4

Column: Table_6.xlsx-Sheet1-Unnamed_2
Genes (602): AARS1, ABCE1, ABCF1, ABRAXAS2, ACADL, ACLY, ACO2, ACOT9, ACSL4, ACSS2, ACTBL2, ACTN1, ACTN4, ACTR1A, ACTR2, ADSS2, AHCY, AHNAK, AIMP2, AKAP9, AKR1B10, AKR1B15, AKR1C2, ALDH2, ALDH3A2, ALDOA, ALPK3, ANAPC7, ANO3, ANXA1, ANXA11, ANXA3, ANXA5, ANXA6, ANXA7, AP1B1, AP1G1, AP2B1, APBB3, API5, APRT, ARCN1, ARF4, ARF5, ARF6, ARHGAP1, ARHGAP17, ARHGEF1, ARL1, ARL3, ARL6IP5, ARL8A, ARL8B, ARPC1B, ARPC2, ARPC3, ARPC4, ARPC5, ARPC5L, ASNS, ASPM, ATL3, ATP2A2, ATP5F1A, ATP5F1B, ATP5PO, ATXN10, BAZ2B, BBS5, BBS9, BCAP31, BIRC6, BOC, BORA, BZW1, BZW2, CAD, CALML5, CALR, CAND1, CANX, CAP1, CAPG, CAPN2, CAPNS1, CAPRIN1, CAPZB, CARHSP1, CAVIN1, CCAR1, CCAR2, CCT2, CCT3, CCT4, CCT5, CCT6A, CCT6B, CCT7, CCT8, CDC42, CHN2, CKAP4, CLIC1, CLIC4, CLTA, CLTB, CLTC, CNOT1, COG1, COLGALT1, COPA, COPB1, COPB2, COPG1, COPG2, COPS3, CPNE1, CSE1L, CTPS1, CUL1, CUL3, CYB5R3, DARS1, DCD, DCTN1, DDB1, DDOST, DDX1, DDX3X, DDX3Y, DDX46, DDX5, DELE1, DHRS9, DHX15, DIAPH1, DIS3, DLD, DLST, DMD, DNAJA1, DNAJA2, DNAJC7, DNM1L, DRG1, DSP, DSTN, DYNC1H1, DYNC1I2, DYNC1LI1, ECPAS, EEF1E1, EEF1G, EEF2, EFCAB5, EHBP1L1, EHD1, EHD4, EIF2B3, EIF2S1, EIF3A, EIF3B, EIF3D, EIF3E, EIF3F, EIF3H, EIF3I, EIF3K, EIF3L, EIF3M, EIF4A3, EIF4G1, EIF4G2, EIF5A, EML4, EPPK1, EPRS1, ESYT1, ETFA, FADS6, FAM20C, FAR1, FARSA, FARSB, FASN, FKBP4, FKBP5, FLAD1, FLII, FLNA, FLNB, FLNC, FRMD4A, FRYL, FSCN1, FTH1, G3BP1, G6PD, GANAB, GAPDH, GCN1, GET3, GFPT1, GLRX3, GLS, GOT2, GPD2, GPI, GPR27, GPS1, GSC, GTF2I, GYS1, H4C1, HADHA, HADHB, HDAC1, HDAC7, HDLBP, HIP1, HK1, HK2, HNRNPA0, HNRNPK, HNRNPM, HNRNPU, HPRT1, HSD17B10, HSP90AA1, HSP90AB1, HSP90B1, HSPA1L, HSPA4, HSPA5, HSPA8, HSPA9, HSPBP1, HSPD1, HSPH1, HUWE1, IARS1, IBTK, IDH2, IDH3A, IMPDH2, IPO5, IPO7, IPO9, IQGAP1, IQGAP2, ITGA3, IVNS1ABP, JUP, KARS1, KIF5B, KPNB1, KRT2, LAP3, LARS1, LDHA, LGALS1, LGALS7, LMAN2, LMNA, LNPEP, LONP1, LRP1, LRRC59, MAP2K1, MAPK12, MAT2A, MCM2, MCM3, MCM4, MCM5, MCM6, MCM7, MDH2, MIF, MMS19, MSN, MTA2, MTAP, MTDH, MTHFD1, MTHFD1L, MVP, MYBBP1A, MYH10, MYH9, MYL6, MYLK, MYO1E, MYO5A, MYOF, NACA, NAP1L4, NAPA, NARS1, NCOR1, NCOR2, NDUFB5, NEDD4, NEDD4L, NIBAN1, NIBAN2, NONO, NPM1, NQO1, NR1I2, NSUN2, NUCLEOLIN, NUDCD3, NUP155, OGT, OLA1, OSTF1, OTUB1, P2RX5, P4HB, PABPC1, PAICS, PARVA, PC, PCBP1, PCCA, PCCB, PCNA, PDCD6, PDCD6IP, PDIA3, PDIA6, PDLIM5, PDLIM7, PFKFB3, PFKL, PGK1, PGLS, PGRMC1, PGRMC2, PHB2, PHGDH, PKM, PLEC, PLS3, PML, POLR1B, PPA1, PPFIBP1, PPIA, PPP1CB, PPP1R7, PPP2R1A, PPP4R1, PRAF2, PRDX1, PRDX4, PRDX5, PRKAA1, PRKAG1, PRKDC, PRMT1, PRMT5, PROSER2, PRPF31, PRPF8, PSAT1, PSMA4, PSMA6, PSMC1, PSMC2, PSMC3, PSMC4, PSMC5, PSMC6, PSMD1, PSMD11, PSMD12, PSMD13, PSMD2, PSMD3, PSMD5, PSMD6, PSMD7, PSMD8, PSME1, PTBP1, PTK2B, PTPN1, PTPN12, PTPRB, PURA, RAB10, RAB18, RAB7A, RACK1, RAF1, RAN, RANBP1, RARS1, RBBP8NL, RBX1, RCC2, RCN2, RDX, RNF213, ROCK2, RPL10A, RPL11, RPL12, RPL13, RPL15, RPL17, RPL18, RPL18A, RPL19, RPL22, RPL23, RPL23A, RPL24, RPL27, RPL27A, RPL28, RPL3, RPL30, RPL31, RPL34, RPL35, RPL35A, RPL38, RPL4, RPL6, RPL7, RPL7A, RPL8, RPL9, RPS10, RPS11, RPS12, RPS13, RPS14, RPS15, RPS15A, RPS16, RPS17, RPS18, RPS19, RPS2, RPS20, RPS23, RPS24, RPS25, RPS3, RPS3A, RPS4X, RPS5, RPS6, RPS7, RPS8, RPS9, RPSA, RSU1, RTCB, RTN1, RTN3, RTN4, RUVBL1, RUVBL2, RYR2, S100A10, S100A11, S100A6, S100A7, S100A8, S100A9, S100G, SAG, SAR1A, SBF1, SCCPDH, SCHIP1, SCYL1, SEC13, SEC24A, SEC31A, SEC61B, SERPINB12, SERPINB2, SERPINB3, SERPINH1, SF3A3, SF3B1, SF3B3, SFN, SFPQ, SHMT2, SIK3, SKIC8, SKP1, SLC25A5, SMC3, SMC6, SND1, SNRNP200, SNRNP70, SNRPD1, SNRPD3, SNRPF, SNU13, SNX6, SPHK2, SPSB1, SPTAN1, SPTBN1, SQOR, SRI, SRP72, SRSF3, SRXN1, STAT3, STH, STIP1, STK38, STK38L, STRN3, SUCLA2, SUCLG2, SURF4, SUV39H2, SYNCRIP, SYNE1, TAGLN2, TALDO1, TARDBP, TBC1D15, TBL1XR1, TBR1, TCP1, TES, TFDP2, THRAP3, TIMM50, TJP1, TKFC, TLN1, TMOD3, TMSB4X, TMX4, TNPO1, TNPO3, TPI1, TPP2, TPR, TRAP1, TRAPPC3, TRIM23, TRIM28, TSPAN7, TTLL12, TUBA1C, TUBAL3, TUBB, TUBB3, TUBB6, TUFM, TXN, TXNDC5, UAP1, UBA1, UBE2N, UBE3C, UBE4A, UBR4, UGDH, UGGT1, UMPS, UNC119B, UPF1, USO1, USP5, VAC14, VAT1, VCL, VCP, VDAC1, VIM, VPS35, VPS53, WDR1, WNK3, XPO1, XPO7, YBX1, YWHAB, YWHAE, YWHAG, YWHAH, YWHAQ, YWHAZ, ZNF117, ZNF528, ZNRF4
